Source: Rummagene, which extracts columns of genes from supplementary tables. Genes are given as human symbols even where the study used another organism, and not in the table's order.

Genes (36): ASAP2, CD248, CMBL, COL13A1, CYP19A1, DUOX1, ESYT3, FLT4, GFPT2, GP6, HMGA2, LTBP1, MEGF11, MFSD2B, MMEL1, MT1G, MYLK, NOS1AP, PARS2, PCDHB1, PDE10A, PDLIM4, PEAR1, PRDM6, PTPRF, RAP1GAP, RHOBTB1, SHC2, SLC1A7, SLC38A3, SLC8A3, SPATA18, THRB, TREML4, TTYH1, VEPH1
Column: mmc7.docx-0-Gene
Caption: Multimedia component 7

Genes (509): ABCC3, ABLIM3, ACCSL, ACOD1, ACRBP, ACSBG1, ACTG2, ACTN2, ADAM7, ADAMTS1, ADAMTS2, ADIG, ADORA3, ADRA2A, AHRR, AK7, AKAP19, AKR1C4, ALOX12, AMOTL2, ANO2, ANO7, AP1M2, AQP1, AQP10, ARHGAP40, ARHGAP6, ARMC3, ASAP2, ASCL4, ASPN, ASXL3, BEND2, BEST2, BEST3, BMP6, BMPER, BNIP5, BTNL8, C19orf33, C5orf47, C8B, C8orf89, CABP5, CALD1, CALN1, CAPN11, CAVIN1, CBLC, CD248, CDH7, CDR2L, CDRT15L2, CELA1, CFAP126, CFAP161, CFAP221, CFAP251, CFAP46, CFAP65, CGA, CGB7, CHRM5, CHRNA2, CIST1, CLDN24, CLEC2L, CLU, CMBL, CMKLR2, CMTM5, CNGA2, CNMD, CNNM1, CNTD1, COL10A1, COL13A1, COL20A1, COL26A1, COLEC12, COMP, COX7A1, CPA3, CPNE4, CPO, CREB3L1, CROCC2, CRYGD, CSPG4, CTDSPL, CTTN, CXCL5, CYP19A1, DAO, DBX2, DDAH1, DES, DKK1, DKK4, DMRTA1, DMTN, DNAAF3, DNAH2, DPRX, DRC7, DUOX1, DYNC1I1, ECM2, ECSCR, EGF, EHD2, ELAVL4, ELOVL7, EMILIN1, EML1, ENKUR, ENTPD3, ENTREP2, EPCAM, ERCC6L, ERG, ESAM, ESRRB, ESYT3, F2, F2RL3, FABP3, FAM163A, FAM20A, FAM216B, FAM81B, FAM90A14, FANCD2OS, FASLG, FAT2, FAXDC2, FGF20, FGF23, FLT4, FMO1, FN1, FNDC9, FNTB, FOLR1, FOXB1, FREM1, FSTL1, G6PC1, GABRD, GALNT4, GAS2L1, GATA1, GCGR, GCKR, GFAP, GFI1B, GFPT2, GJA1, GJA4, GMPR, GNA14, GNAZ, GNG11, GOLGA6C, GP1BA, GP1BB, GP6, GP9, GPC6, GPER1, GPR158, GPR20, GRTP1, GSTA1, GUCY1A1, GUCY1B1, H1-6, H2AC11, H2AC6, H2BC11, H2BC17, H2BC9, H3C10, H3C12, H4C9, HBE1, HEMGN, HIF3A, HMGA2, HOXB13, HOXB9, HOXC11, HYAL4, HYDIN, IFIT2, IFNL1, IGFBP2, IGSF11, IL17A, IL17RD, IL36G, INKA2, INSRR, ITGA2, ITGA2B, ITGAD, ITGB3, ITGB5, ITGBL1, ITIH6, KCNAB1, KCNJ3, KHDC1L, KRT79, KRTAP19-8, LCN2, LCN8, LCT, LEFTY1, LEFTY2, LGALS14, LGALSL, LHFPL6, LHX8, LILRB5, LIPC, LIPH, LOC112694756, LOC127814297, LPA, LRRC74B, LTBP1, LURAP1L, LY6G6F, LYPD2, MAEL, MAOA, MAOB, MAP1A, MAP3K19, MAP7D2, MARCO, MASP1, MATN3, MDFI, MEGF11, MEIG1, MEIOC, MEIOSIN, MEIS2, METTL27, MFAP3L, MFSD2B, MINDY1, MMEL1, MMP1, MMRN1, MORC1, MPIG6B, MPL, MS4A12, MS4A18, MT1G, MUC17, MYBPHL, MYCT1, MYEOV, MYF6, MYL2, MYL4, MYL9, MYLK, MYRF, NALF2, NCAN, NCBP2L, NEBL, NECAB2, NEUROD2, NFASC, NFIB, NKX2-3, NLGN4Y, NOS1AP, NOS2, NOVA2, NPBWR2, NPTX2, NRGN, NT5M, NTN4, NWD1, NXF3, NYX, OR2B6, OR2C3, OR2M4, OR2T5, OR2W3, OR51L1, OR7C1, OSBP2, OSBPL6, OSTN, OTUB2, OXTR, P2RY12, PARD3, PARS2, PCDHB1, PCDHB14, PCDHB15, PCSK6, PCYT1B, PDE10A, PDE3A, PDE5A, PDGFRA, PDILT, PDLIM4, PDZK1IP1, PEAR1, PGAP4, PGM5, PHACTR3, PHYHIP, PKD1L3, PKHD1L1, PKP2, PLCH1, PLEKHG6, PLOD2, PLSCR2, PLXNB3, PNMA8B, PNPLA3, PP2D1, PPBP, PPIC, PPP1R2C, PRDM6, PRKAR2B, PRKG1, PROM1, PROS1, PRSS2, PRSS3, PRUNE2, PRY, PTCRA, PTGS1, PTPN3, PTPRD, PTPRF, PTPRN, PTPRR, PVALB, PYDC2, RAB6B, RAP1GAP, RBFOX3, RBM24, RBPMS2, REG1A, RET, RETN, RGS6, RHD, RHOBTB1, RIPOR3, RNF212B, ROBO1, RORC, RPS4Y2, RSPH9, RYR2, S100A3, S100A7, SAA4, SAMD14, SASH1, SCGB1C1, SCGB1C2, SCN1A, SCN1B, SCN2A, SEC14L4, SEC14L5, SELP, SEPTIN5, SERPINI2, SH3BGRL2, SH3TC2, SHC2, SHE, SHISA2, SHROOM4, SLC14A2, SLC19A3, SLC1A6, SLC1A7, SLC24A3, SLC28A2, SLC35D3, SLC38A3, SLC38A4, SLC4A10, SLC6A14, SLC6A4, SLC8A3, SLCO1A2, SLCO2A1, SLFN14, SLURP2, SMC1B, SMIM34, SNX7, SOST, SPARC, SPATA18, SPATA31A1, SPMIP7, SPMIP8, SPRN, SPSB4, SPTA1, SPTB, SPX, SSUH2, ST6GALNAC5, ST8SIA5, STAC2, STC1, STMN2, STOX1, SUCNR1, SYTL4, TAAR1, TAL1, TARM1, TBX20, TBX4, TDRD6, TDRP, TEX52, TFPI, TGFB1I1, TGFB2, THAP10, THEM5, THRB, TIMP3, TJP3, TM4SF5, TMEM108, TMEM150C, TMEM17, TMEM210, TMEM233, TMEM40, TMEM45A, TMEM72, TMIGD3, TMPRSS11B, TMPRSS7, TMPRSS9, TMSB4Y, TNNI3, TNNT1, TOM1L1, TP53TG3C, TP53TG3E, TPM1, TPSAB1, TPTE, TRAPPC3L, TREML1, TREML4, TRHDE, TRIM58, TRPC5OS, TRPC6, TSPAN9, TTC7B, TTLL7, TTYH1, TUBA8, TUBB1, TUBB8B, UNC5B, UTS2B, VCL, VEGFC, VEPH1, VIL1, VSTM4, VWA5B1, VWC2, VWF, WASF3, WDR87, XAGE2, XK, ZNF114, ZNF185, ZNF521, ZNF676, ZNF727, ZSCAN4
Column: mmc5.xlsx-con_vs_metS_matched_logfc1_p0_0-Table_S4_List_of_differentially_expressed_genes_DEGs_in_MetS_compared_to_control
Caption: Multimedia component 5

Genes (505): ABCC3, ABLIM3, ACCSL, ACOD1, ACRBP, ACSBG1, ACTG2, ACTN2, ADAM7, ADAMTS1, ADAMTS2, ADIG, ADORA3, ADRA2A, AHRR, AK7, AKAP19, AKR1C4, ALOX12, AMOTL2, ANO2, ANO7, AP1M2, AQP1, AQP10, ARHGAP40, ARHGAP6, ARMC3, ASAP2, ASCL4, ASPN, ASXL3, BEND2, BEST2, BEST3, BMP6, BMPER, BNIP5, BTNL8, C19orf33, C5orf47, C8B, C8orf89, CABP5, CALD1, CALN1, CAPN11, CAVIN1, CBLC, CD248, CDH7, CDR2L, CDRT15L2, CELA1, CFAP126, CFAP161, CFAP221, CFAP251, CFAP46, CFAP65, CGA, CGB7, CHRM5, CHRNA2, CLDN24, CLEC2L, CLU, CMBL, CMKLR2, CMTM5, CNGA2, CNMD, CNNM1, CNTD1, COL10A1, COL13A1, COL20A1, COL26A1, COLEC12, COMP, COX7A1, CPA3, CPNE4, CPO, CREB3L1, CROCC2, CRYGD, CSPG4, CTDSPL, CTTN, CXCL5, CYP19A1, DAO, DBX2, DDAH1, DES, DKK1, DKK4, DMRTA1, DMTN, DNAAF3, DNAH2, DPRX, DRC7, DUOX1, DYNC1I1, ECM2, ECSCR, EGF, EHD2, ELAVL4, ELOVL7, EMILIN1, EML1, ENKUR, ENTPD3, ENTREP2, EPCAM, ERCC6L, ERG, ESAM, ESRRB, ESYT3, F2, F2RL3, FABP3, FAM163A, FAM20A, FAM216B, FAM81B, FANCD2OS, FASLG, FAT2, FAXDC2, FGF20, FGF23, FLT4, FMO1, FN1, FNDC9, FNTB, FOLR1, FOXB1, FREM1, FSTL1, G6PC1, GABRD, GALNT4, GAS2L1, GATA1, GCGR, GCKR, GFAP, GFI1B, GFPT2, GJA1, GJA4, GMPR, GNA14, GNAZ, GNG11, GOLGA6C, GP1BA, GP1BB, GP6, GP9, GPC6, GPER1, GPR158, GPR20, GPR75-ASB3, GRTP1, GSTA1, GUCY1A1, GUCY1B1, H1-6, H2AC11, H2AC6, H2BC11, H2BC17, H2BC9, H3C10, H3C12, H4C9, HBE1, HEMGN, HIF3A, HMGA2, HOXB13, HOXB9, HOXC11, HYAL4, HYDIN, IFIT2, IFNL1, IGFBP2, IGSF11, IL17A, IL17RD, IL36G, INKA2, INSRR, ITGA2, ITGA2B, ITGAD, ITGB3, ITGB5, ITGBL1, ITIH6, KCNAB1, KCNJ3, KHDC1L, KRT79, KRTAP19-8, LCN2, LCN8, LCT, LEFTY1, LEFTY2, LGALS14, LGALSL, LHFPL6, LHX8, LILRB5, LIPC, LIPH, LPA, LRRC74B, LTBP1, LURAP1L, LY6G6F, LYPD2, MAEL, MAOA, MAOB, MAP1A, MAP3K19, MAP7D2, MARCO, MASP1, MATN3, MDFI, MEGF11, MEIG1, MEIOC, MEIOSIN, MEIS2, METTL27, MFAP3L, MFSD2B, MINDY1, MMEL1, MMP1, MMRN1, MORC1, MPIG6B, MPL, MS4A12, MS4A18, MT1G, MUC17, MYBPHL, MYCT1, MYEOV, MYF6, MYL2, MYL4, MYL9, MYLK, MYRF, NALF2, NCAN, NCBP2L, NEBL, NECAB2, NEUROD2, NFASC, NFIB, NKX2-3, NLGN4Y, NOS1AP, NOS2, NOVA2, NPBWR2, NPTX2, NRGN, NT5M, NTN4, NWD1, NXF3, NYX, OR2B6, OR2C3, OR2M4, OR2T5, OR2W3, OR51L1, OR7C1, OSBP2, OSBPL6, OSTN, OTUB2, OXTR, P2RY12, PARD3, PARS2, PCDHB1, PCDHB14, PCDHB15, PCSK6, PCYT1B, PDE10A, PDE3A, PDE5A, PDGFRA, PDILT, PDLIM4, PDZK1IP1, PEAR1, PGAP4, PGM5, PHACTR3, PHYHIP, PKD1L3, PKHD1L1, PKP2, PLCH1, PLEKHG6, PLOD2, PLSCR2, PLXNB3, PNMA8B, PNPLA3, PP2D1, PPBP, PPIC, PPP1R2C, PRDM6, PRKAR2B, PRKG1, PROM1, PROS1, PRSS2, PRSS3, PRUNE2, PRY, PTCRA, PTGS1, PTPN3, PTPRD, PTPRF, PTPRN, PTPRR, PVALB, PYDC2, RAB6B, RAP1GAP, RBFOX3, RBM24, RBPMS2, REG1A, RET, RETN, RGS6, RHD, RHOBTB1, RIPOR3, RNF212B, ROBO1, RORC, RPS4Y2, RSPH9, RYR2, S100A3, S100A7, SAA4, SAMD14, SASH1, SCGB1C1, SCGB1C2, SCN1A, SCN1B, SCN2A, SEC14L4, SEC14L5, SELP, SERPINI2, SH3BGRL2, SH3TC2, SHC2, SHE, SHISA2, SHROOM4, SLC14A2, SLC19A3, SLC1A6, SLC1A7, SLC24A3, SLC28A2, SLC35D3, SLC38A3, SLC38A4, SLC4A10, SLC6A14, SLC6A4, SLC8A3, SLCO1A2, SLCO2A1, SLFN14, SLURP2, SMC1B, SMIM34, SNX7, SOST, SPARC, SPATA18, SPATA31A1, SPMIP7, SPMIP8, SPRN, SPSB4, SPTA1, SPTB, SPX, SSUH2, ST6GALNAC5, ST8SIA5, STAC2, STC1, STMN2, STOX1, SUCNR1, SYTL4, TAAR1, TAL1, TARM1, TBX20, TBX4, TDRD6, TDRP, TEX52, TFPI, TGFB1I1, TGFB2, THAP10, THEM5, THRB, TIMP3, TJP3, TM4SF5, TMEM108, TMEM150C, TMEM17, TMEM210, TMEM233, TMEM40, TMEM45A, TMEM72, TMIGD3, TMPRSS11B, TMPRSS7, TMPRSS9, TMSB4Y, TNNI3, TNNT1, TOM1L1, TP53TG3C, TP53TG3E, TPM1, TPSAB1, TPTE, TRAPPC3L, TREML1, TREML4, TRHDE, TRIM58, TRPC5OS, TRPC6, TSPAN9, TTC7B, TTLL7, TTYH1, TUBA8, TUBB1, TUBB8B, UNC5B, UTS2B, VCL, VEGFC, VEPH1, VIL1, VSTM4, VWA5B1, VWC2, VWF, WASF3, WDR87, XAGE2, XK, ZNF114, ZNF185, ZNF521, ZNF676, ZNF727, ZSCAN4
Column: mmc5.xlsx-con_vs_metS_matched_logfc1_p0_0-Unnamed_1
Caption: Multimedia component 5

Paper: PMC9170599
